Paper: PMC6118252
Gene lists read by software from the paper's tables and supplementary files (Rummagene). Names were converted to human gene symbols, whatever the organism studied; row order is not kept.

Column: ott-11-5227.nxml--Gene
Caption: myeloproliferative leukemia virus oncogene, and phosphoinositide-3-kinase regulatory subunit 1. These findings are summarized in **Table 2**  Genetic alteration profiling of the tumor in our caseALKATRXEGFRIL7RPAX5SYNE1TP53KAT6BRETMSH6KDRMEN1FLT1NCOA2PTPRDSETD2MPLPIK3R1
Genes (18): NCOA2, MSH6, TP53, SETD2, ATRX, PTPRD, IL7R, KDR, EGFR, MPL, PIK3R1, FLT1, MEN1, RET, KAT6B, PAX5, SYNE1, ALK
